Paper: PMC6796577
Source: Rummagene, which extracts columns of genes from supplementary tables. Genes are given as human symbols even where the study used another organism, and not in the table's order.

Column: mmc7.xlsx-DeSeq2_p_0_05-Unnamed_0
Caption: set of 64 overlapping genes was extracted from these three lists (Fig. 5 and **Supplementary Table 3**)  Supplementary Table 3List of differentially expressed metabolomics features according to the univariate analysis. The sheet “Overlap” includes the list of the features that were significant in DeSeq2 (p < 0·05), Wilcoxon (p < 0·05), and CatScore (>50), detailed respectively on the sheets “DeSeq2 p < 0·05”, “Wilcoxon p < 0·05” and “CatScore 50”
Genes (318): ABITRAM, ACCS, ACOT9, ACSL3, ACVRL1, ADAM15, ADAM23, ADRA1A, AGK, AGMAT, ALMS1, ALOX12B, ANKRD61, ANOS1, AP1S3, APCDD1L, ARHGEF28, ARK2N, ATG10, AVPI1, BEX2, BICDL1, BLOC1S1, BLVRA, BRD3OS, BRIX1, C10orf95, C11orf42, C19orf84, C1orf174, C4orf33, CACNA2D4, CAMTA1, CARNS1, CCDC144A, CCDC88A, CCNE1, CCZ1B, CD3G, CD58, CD6, CDC6, CDYL, CEBPD, CELSR2, CFAP100, CFH, CHAF1A, CLC, CNN3, CNOT12, CNOT9, CRIP3, CRYBG3, CSMD1, CYB561D1, CYB5A, CYBRD1, DCLRE1B, DDX59, DGKB, DHPS, DHX29, DMD, DRC8, DSE, DSG3, DYM, ECT2L, EDIL3, EEF1AKMT3, EFNA5, EIF4E3, ELF1, ELMO3, EREG, FADS1, FAM117B, FAM174B, FAM216A, FANK1, FARSA, FAT3, FCRL5, FER, FER1L5, FGD1, FGGY, FHOD3, FN1, FNIP2, FOXK1, FOXN3, FSCN1, FSIP2, FTL, GAREM2, GCHFR, GFI1, GFM2, GFRA2, GLYCTK, GNAI1, GNG5, GPNMB, GPR108, GPR18, GPR27, GPX3, GSE1, GSTA4, GSTK1, GSTM4, GTF2H1, GTF2H2, GTF2H4, H2AC16, H2BC12, H3C1, HAVCR2, HIBADH, HIF1AN, HJURP, HPSE, IDE, IFNG, IL12A, IL15RA, IL18R1, IL18RAP, INPP1, IQGAP2, ITGA10, JRK, KAT5, KCNJ11, KCNMB1, KDM1A, KIAA0753, KICS2, KIT, LAG3, LDB2, LGALS8, LMBRD2, LNP1, LNX2, LRP11, LRRC3, LRRC63, LTA4H, LYG1, MALL, MAP1B, MC1R, MERTK, MPP7, MRC1, MSMP, MTCH2, MTHFD1, MTHFD1L, MTHFSD, MUC12, MYO16, MYO3B, NANS, NBAS, NCEH1, NEK4, NEK8, NIF3L1, NINL, NKD1, NLRP2, NPIPA1, NPIPA5, NR1D1, NRDE2, NRXN3, NSMAF, NTAN1, NTAQ1, NUDT12, OMA1, OPN1SW, ORC3, OSBPL1A, OTUD6A, PARD6G, PCLAF, PDE4C, PHF1, PHF13, PI4K2A, PICK1, PKP4, PLAC9, PLBD2, PLOD3, PLXNB1, POMZP3, POP7, PP2D1, PPARGC1A, PPP4R4, PRAG1, PRKN, PRUNE2, PSD4, PTCD2, PTPN13, PTPN9, PTPRB, PTPRN2, PTTG2, QPCTL, RAB42, RASL11A, RASSF8, RBKS, RDX, RFPL2, RGS16, RHOBTB2, RHOH, RHOT1, RIOX2, RIPOR2, RMC1, RNF13, RNF214, RPAP1, RPS26, RPS6KC1, RPUSD3, RSPH9, RSRC1, RWDD2B, RYR2, S100A10, SACK1G, SALL2, SAMSN1, SCARB1, SEMA4G, SETD9, SEZ6, SGMS1, SGO1, SGSM1, SH3BP4, SH3YL1, SHOC1, SLC10A1, SLC1A7, SLC26A4, SLC38A4, SLC6A16, SLC71A2, SLC7A14, SMIM29, SMYD4, SOX5, SP3, SPART, SPMIP2, SQLE, SRBD1, SRD5A3, SRXN1, STAM, STEEP1, STOX1, STX18, SULF2, TBC1D24, TCEAL9, TDRD6, TFG, TFIP11, TG, TIMM8A, TIMMDC1, TMC6, TMEM236, TMEM45A, TNF, TNFRSF13B, TRIM24, TRPT1, TRUB2, TSLIG1, TUBB2A, TYMS, UBE2M, USP25, VPS11, WDFY1, WDR17, WDR38, WDR70, WNT16, XCL1, YEATS2, YJU2, ZBED8, ZBTB26, ZNF212, ZNF34, ZNF345, ZNF449, ZNF552, ZNF577, ZNF583, ZNF623, ZNF683, ZSWIM9

Column: mmc7.xlsx-Wilcoxon_p_0_05-Unnamed_0
Genes (258): ABITRAM, ACSBG2, ACSL3, ADAM23, AFG1L, AGMAT, AHR, ALOX12B, ANXA2R, AP3B1, ARK2N, ARNT, ATG10, ATP2C2, AVPI1, BBS2, BCAS1, BEX2, BICDL1, BLOC1S1, BMAL1, BRD3OS, BRIX1, C10orf95, C11orf42, C1orf162, C4orf33, CACNA2D4, CAPRIN1, CCDC141, CCDC149, CCDC69, CCDC88A, CCNE1, CCRL2, CD300LB, CD86, CEBPD, CEP55, CFAP100, CFD, CFH, CHD1, CHRAC1, CHST7, CITED2, CLDN5, CLINT1, CLMN, CNN3, CNOT12, CRIP3, CRYBG3, CTSL, CTSZ, CYB561D1, CYBRD1, CYSLTR2, DCLRE1B, DENND1A, DNAAF2, DSE, DTNB, DYM, ECT2L, EEF1AKMT3, EIF2B2, EIF2S2, EIF3A, EIF4E3, ELF1, ELMO3, ELOVL7, ENPP1, EREG, ERP44, ETFBKMT, FADS1, FAM117B, FAM120A, FAM216A, FANK1, FBP1, FCER1G, FGD1, FGGY, FNIP2, FOXN3, FSIP2, FSTL3, GNG5, GOLGA7B, GPNMB, GPR108, GSR, GSTK1, GTF2E2, H2BC12, H3C1, HAVCR2, HIBADH, HIF1AN, HJURP, IFT43, IGSF9B, IL12A, IL18RAP, IQGAP2, ITGA10, JRK, KAT5, KCNMB1, KIAA0753, LAG3, LCT, LDB2, LDLR, LGALS8, LHX4, LILRB4, LIM2, LNP1, LPL, LRP11, LSMEM1, LTA4H, LYG1, MAP7D3, MARCHF6, MC1R, MED31, MPO, MPP7, MRC1, MRPL12, MSMP, MTHFSD, MYPOP, NANS, NBPF20, NCEH1, NEK4, NEK8, NIPAL2, NLRP3, NPIPA1, NPIPA5, NR1D1, NRDE2, NSMAF, NTAQ1, NUDT12, OPN1SW, PAAF1, PALB2, PARD6G, PCDHGB2, PCDHGB5, PCLAF, PDE4C, PHF1, PHF13, PI4K2A, PIGN, PLAAT1, PLAC9, PLOD3, PLXNB1, PMFBP1, POMK, PPARGC1A, PPP4R4, PRNP, PRUNE2, PTCD2, PTPN2, PTPN9, PTTG2, QPCTL, QSER1, RAB42, RAI14, RASL11A, RASSF8, RBKS, RDX, RFPL2, RGS16, RGS20, RHOH, RIN1, RIPOR2, RNASEH1, RNF2, RPAP1, RPS26, RPUSD3, RSPH9, RWDD2B, S100A10, SACK1G, SALL2, SAMSN1, SCARB1, SEMA4G, SETD7, SH3BP4, SLC10A1, SLC38A4, SLC71A2, SLC7A14, SMIM29, SOWAHD, SPMIP2, SPRYD4, SRBD1, SRD5A3, SRPK3, STEEP1, STRIP1, SULF2, SUSD1, SYNJ2BP, SYNPO2, TBCE, TCN2, TFG, TFIP11, TG, TIMM8A, TIMMDC1, TMEM45A, TMEM9, TNF, TNNI2, TNS2, TRIM24, TRPT1, TSLIG1, UGP2, VAMP3, VIPAS39, VOPP1, VPS11, WDR17, WDR38, WDR70, YY1, ZBED8, ZBTB26, ZKSCAN7, ZMYM4, ZNF212, ZNF345, ZNF449, ZNF470, ZNF552, ZNF583

Column: mmc7.xlsx-CatScore_50-Unnamed_0; mmc7.xlsx-CatScore_50-GeneName
Genes (99): ACSBG2, ADAM23, ADCK1, AFG1L, AKR1C1, ALOX12B, ARHGEF10, ARHGEF28, ARL6, C10orf95, CACNA2D4, CASTOR1, CAVIN1, CEACAM6, CFH, CNN3, CRIP3, DTNB, EEF1AKMT3, EIF3C, EIF4E3, EXPH5, FADS1, FANK1, FGGY, FOLR3, FSCN1, GATB, GDAP1L1, GNAI1, GPNMB, GSTM4, GTF2H2, H3C1, HJURP, IL12A, IL18RAP, KLF5, LDLR, LNP1, LRP11, LRRC56, LYG1, MC1R, MERTK, MMP11, MYO16, MYPOP, NLRP2, NPIPA1, NRDE2, NTAQ1, NUDT12, PAAF1, PERP, PHF13, PJVK, PLXNB1, PMFBP1, POLA2, PPARGC1A, PPP4R4, PRUNE2, PTPRN2, RAB42, RASL11A, RBKS, RFPL2, RGPD1, ROM1, RPS26, RWDD2B, SAXO4, SCARB1, SEMA4G, SLC12A1, SLC38A4, SMIM29, SPMIP2, SQLE, SRD5A3, STOX1, SYNPO2, TG, THEM5, TMEM187, TMEM45A, TMEM9, TUBB2A, TYMS, VPS33B, WDR17, WDR38, WDR86, XG, ZNF135, ZNF347, ZNF583, ZNF599

Column: mmc7.xlsx-Overlap-ADAM23
Genes (46): ALOX12B, C10orf95, CACNA2D4, CFH, CNN3, CRIP3, EEF1AKMT3, EIF4E3, FADS1, FANK1, FGGY, GPNMB, H3C1, HJURP, IL12A, IL18RAP, LNP1, LRP11, LYG1, MC1R, NPIPA1, NRDE2, NTAQ1, NUDT12, PHF13, PLXNB1, PPARGC1A, PPP4R4, PRUNE2, RAB42, RASL11A, RBKS, RFPL2, RPS26, RWDD2B, SCARB1, SEMA4G, SLC38A4, SMIM29, SPMIP2, SRD5A3, TG, TMEM45A, WDR17, WDR38, ZNF583

Column: mmc8.xlsx-GO_Biological_Process_2018-Genes
Caption: analysis, which highlighted genes involved in inflammation and fatty acid metabolism (Fig. 5 and **Supplementary Table 4**)  Supplementary Table 4List of all the GO Biological terms obtained from the enrichment analysis. Results presented include GO Term, p-value, adjusted p-value, z-score, combined score, and the genes contributing to the GO term. For this study uncorrected p-values have been taken into account
Genes (30): ADAM23, ALOX12B, CACNA2D4, CFH, CNN3, FADS1, FANK1, FGGY, GPNMB, H3C1, HJURP, IL12A, IL18RAP, MC1R, NRDE2, NTAQ1, NUDT12, PHF13, PLXNB1, PPARGC1A, PPP4R4, PRUNE2, RASL11A, RBKS, RPS26, SCARB1, SEMA4G, SLC38A4, SRD5A3, TG
